Source: Rummagene, which extracts columns of genes from supplementary tables. Genes are given as human symbols even where the study used another organism, and not in the table's order.

Genes (7): CDKN1B CSF1 GAS1 ROCK1 TCEAL1 TRAF6 WNT5B
Column: fendo-13-945310.nxml--Target_genes_or_pathways
Caption: circRNA–miRNA–mRNA networks are a series of novel regulators in bone development (Tables 1 and **Table 2**)  The inhibitory effects of the circRNA–miRNA–mRNA axis during bone formationSmad6 and ChordinSmad7Wnt4/β-catenin pathwayWNT5BPTEN/Akt signaling pathwayROCK1TRAF6p21CDKN1BCSF1GAS1

Paper: PMC9388761
